Paper: PMC10807613
Source: Rummagene, which extracts columns of genes from supplementary tables. Genes are given as human symbols even where the study used another organism, and not in the table's order.

Column: biomimetics-08-00305.nxml-Table_2-No; biomimetics-08-00305.nxml-Table_9-F_x; biomimetics-08-00305.nxml-Table_10-F_x
Genes (8): ATP5PF, F10, F2, F3, F5, F7, F8, F9

Column: biomimetics-08-00305.nxml-Table_4-F_x; biomimetics-08-00305.nxml-Table_5-F_x; biomimetics-08-00305.nxml-Table_6-F_x
Genes (10): ATP5PF, F10, F11, F12, F2, F3, F5, F7, F8, F9
